Paper: PMC10592471 (part 1 of 6)
Source: Rummagene, which extracts columns of genes from supplementary tables. Genes are given as human symbols even where the study used another organism, and not in the table's order.

Column: NIHMS1912771-supplement-4.xlsx-D-HEP3_UP_AA_UP-AA_UP
Caption: overlapped with upregulated and downregulated genes, respectively, in spontaneously dormant D-HEp3 cells (Figure S3B; **Table S3**)
Genes (1033): ABCA1, ABHD10, ABHD14B, ABI2, ABRAXAS1, ACAA2, ACAD11, ACADVL, ACAT2, ACBD3, ACER3, ACOT7, ACP1, ACP7, ACSL1, ACSL3, ACSL4, ACSS2, ACTN1, ACTR2, ACYP1, ADAMTS16, ADAMTS6, ADARB1, ADGRB2, ADORA2B, ADTRP, AGAP2, AGPAT4, AIM2, AKAP12, AKR1C1, AKR1C3, AKT3, ALDH1A3, ALDOC, ALOXE3, ALPK1, ANGPT1, ANGPTL4, ANKH, ANKRD27, ANKS6, ANXA10, ANXA2R, ANXA7, AOC2, AOC3, AP2A1, AP3M2, AP3S1, APBB2, APLP2, APPL1, ARB2A, ARCN1, AREL1, ARF4, ARFGAP1, ARFIP2, ARG2, ARHGAP24, ARHGAP26, ARHGAP30, ARHGDIB, ARHGEF3, ARID5A, ARL1, ARL4A, ARL4C, ARL5B, ARPC1B, ARPC2, ARPC3, ARPC5, ARRB2, ARTN, ASB1, ASGR1, ASIC1, ASNS, ATF4, ATF6, ATG12, ATG13, ATG16L1, ATG16L2, ATL2, ATOSB, ATP1A3, ATP6AP2, ATP6V0D2, ATP8B1, ATP9A, ATXN2L, AZI2, AZIN2, B4GALT4, BBLN, BBS2, BBS9, BCAP29, BCAS4, BCL10, BCL2L13, BCL3, BDH2, BET1L, BHLHE40, BICDL1, BIK, BMP6, BOD1, BORCS5, BRK1, BRSK1, BRWD3, BTBD1, BTG1, BTN3A1, BUD23, C11orf68, C18orf54, C1QTNF1, C1orf174, C1orf198, C1orf21, C3, CA11, CA5B, CAB39, CABP1, CALD1, CALM1, CALU, CAPN5, CAPZA1, CARD8, CARS1, CASP3, CAT, CBR4, CCDC14, CCDC186, CCDC30, CCDC69, CCDC71L, CCDC80, CCL20, CCL5, CCM2, CCND3, CCNE1, CCNI, CCZ1, CD274, CD37, CD46, CDA, CDC50A, CDK1, CDK5RAP1, CDKN2B, CDKN2D, CDR2L, CEBPG, CEP44, CEP57, CEP85, CFAP58, CHCHD2, CHCHD6, CHEK2, CHMP1B, CHMP5, CHMP7, CHST11, CHST7, CIAO1, CIB1, CKAP4, CKS2, CLDND1, CLIP4, CLMB, CLMN, CMC4, CNGA1, CNN3, CNOT8, COA8, COG5, COG6, COL6A3, COMMD10, COPA, COPG1, COQ2, CORO1A, COX11, COX7A2, COX7A2L, CPED1, CPT1A, CPT1C, CRACD, CRBN, CRY2, CSF3, CSNK2A1, CSRP1, CSRP2, CSTA, CTH, CTHRC1, CTNNA1, CTSB, CXCL2, CXCL3, CXCL8, CYFIP1, CYP51A1, DAB2, DCP2, DCTN4, DDIT3, DDX3Y, DENND4C, DERL1, DESI1, DGKD, DIP2C, DLC1, DLG3, DLG4, DLGAP4, DMKN, DNAH10, DNAJB11, DNAJB5, DNAJC1, DNAJC24, DNAJC6, DOCK11, DOCK5, DPP3, DPYSL3, DRC9, DTNB, DUSP1, DUSP6, DYNC1I2, DZIP3, EAF2, ECE1, ECH1, ECHDC1, ECM1, EDA, EDRF1, EEF1B2, EFL1, EFNA4, EFNB2, EGR3, EHBP1L1, EHF, EIF1, EIF1B, EIF2S2, EIF4A1, EIF4EBP1, ELP5, EMC2, EML5, ENTPD4, EPRS1, ERGIC1, ERLEC1, ERO1B, ESM1, ESRP1, ESYT2, ETFDH, ETV5, ETV6, EXOC4, EXOSC4, EXTL2, EXTL3, FAM114A1, FAM131A, FAM149B1, FAM167A, FAM177A1, FAM20B, FAM234B, FAM89B, FAP, FBXO11, FBXO30, FBXO32, FCHSD2, FCRLA, FCRLB, FDFT1, FDPS, FGF2, FHL2, FIG4, FILIP1, FKBP10, FLNB, FLOT1, FOSL1, FOXC2, FRRS1, FUNDC2, FUT8, FXYD5, FYN, FZD4, G3BP2, GAB2, GALNT11, GALNT12, GCH1, GCNT1, GDF15, GDI1, GDPD5, GFPT1, GHITM, GJA1, GJB2, GLCE, GM2A, GMIP, GNAO1, GNAS, GNG11, GOLGA5, GOLGA7B, GOLT1B, GORASP2, GOT1, GPAM, GPN1, GPR107, GPR153, GPR161, GPR3, GPSM3, GPX1, GRAMD1C, GSKIP, GSN, GSTO1, GTF2E2, GTF3A, GTF3C3, GTPBP8, GUCY1A2, GXYLT2, GZF1, HABP4, HACE1, HADHA, HADHB, HAUS6, HBS1L, HCAR2, HCLS1, HCN2, HEBP1, HES1, HINT3, HJURP, HLTF, HMBOX1, HMGCR, HMGN4, HMOX1, HOXA1, HOXA3, HOXA4, HOXA5, HPSE, HSD11B1, HSD17B7, HSDL2, HTD2, HUS1, IDH1, IDI1, IDS, IER2, IER3IP1, IFNGR2, IFT20, IFT80, IGF2BP2, IGFN1, IGSF8, IGSF9B, IL13RA1, IL1A, IL1B, IL20RB, IL23A, IL27RA, IL31RA, IL33, IL33R, IL7, ILF2, ILRUN, IMMT, IMPA1, INHBA, INHBE, INO80C, INSIG1, INSIG2, INSYN2B, INTS10, INTS4, IRF2BPL, ISCU, ISG20, ITGA1, ITGA5, ITGB1, ITM2C, ITPKA, ITPR1, ITPRID2, ITPRIP, IVNS1ABP, JAK1, JAK2, JARID2, JAZF1, KCNMB4, KDELR3, KDR, KGD4, KHDC4, KIAA0513, KIF21B, KIF3C, KLC4, KLF10, KLF2, KLF7, KLHDC10, KLHL2, KLHL24, KLHL5, KLHL7, KRT10, KRT33B, KRT34, KRT79, KYAT1, LAMA4, LAMB1, LANCL1, LARP6, LARS1, LAT, LCA5, LCMT1, LCN1, LCP1, LDAF1, LEPROTL1, LMAN1, LMO4, LONRF1, LOXL2, LPAR2, LPXN, LRP8, LSM11, LSM12, LTA4H, LTBP1, LTBP3, LTBP4, LYPLA1, LYSET, MAGED1, MAGED2, MANF, MAOA, MAP2K4, MAP3K13, MAP3K20, MAP3K4, MAP3K5, MAP3K7, MAP4K2, MAP4K4, MAPT, MARCHF5, MARCKS, MARF1, MARS1, MATR3, MB21D2, MBD5, MBOAT2, MCL1, MCRIP1, MCU, MDFIC, ME2, MED8, MEI1, MEIS3, METAP1, METTL4, METTL9, MEX3B, MFAP2, MFF, MFGE8, MGAT5, MID1IP1, MINPP1, MKRN1, MKRN2, MLLT3, MLX, MMD, MMP1, MMP13, MMP9, MMUT, MNAT1, MON1B, MOSPD2, MPC2, MRC2, MRPL17, MRPS6, MSMO1, MSN, MSRB3, MT-CO1, MT-ND6, MT2A, MTHFD1L, MTHFD2, MTMR11, MTO1, MTPN, MTRF1L, MTSS1, MTX2, MUC20, MVD, MYCT1, MYL12A, MYL12B, NACC1, NAMPT, NARF, NARS1, NBDY, NBL1, NBPF10, NBPF14, NCBP2, NCKAP1L, NDE1, NDEL1, NDRG1, NDUFA12, NDUFB4, NEU3, NFKBIA, NFYC, NGRN, NIPSNAP1, NLRC4, NLRP3, NOC3L, NOS1AP, NOTCH2, NOTCH2NLA, NOTCH2NLB, NPC1, NQO2, NR4A2, NRBF2, NRIP3, NRP2, NTAQ1, NTMT1, NTNG2, NTPCR, NUDCD1, NUF2, NUS1, OAF, OCIAD2, ODF2, OLAH, OPN3, OPTN, ORC3, ORMDL1, OSBP, OSBPL2, OSBPL6, OSBPL8, OSCAR, OSGIN2, OSTF1, OTUD3, OXR1, PAK1, PAK3, PAPPA2, PAPSS1, PAQR3, PAQR8, PARP2, PCK2, PCNX2, PCOLCE2, PDE3A, PDE5A, PDIA6, PDK3, PDLIM4, PDZD11, PEDS1, PELO, PGAP1, PGD, PGM2, PGM3, PGPEP1, PHACTR1, PHC1, PHC2, PHF1, PHF21A, PHF8, PIGU, PINK1, PIP4K2A, PIP4P2, PITPNC1, PJA1, PLA2G4A, PLAT, PLAU, PLAUR, PLCD1, PLEKHH2, PLGRKT, PLK3, PLPP5, PLS3, PLXNA2, PMM1, POC1B, POC1B-GALNT4, POFUT2, POGLUT2, POLB, POLD4, POLR2G, POLR2K, POLR3D, POPDC2, PPARD, PPID, PPIL3, PPM1G, PPP1R11, PPP1R21, PPP2R2D, PPP2R5D, PPP4R4, PRAF2, PRDX5, PREP, PREX1, PRIM2, PRKAB2, PRKCI, PRKRA, PRNP, PROS1, PRRC1, PRSS22, PRSS23, PRSS53, PSAP, PSD3, PSMA1, PSMA6, PSMD2, PTGES, PTGFR, PTGIR, PTHLH, PTK2, PTK7, PTPN1, PTPN7, PTPRS, PTPRU, PTPRZ1, PXK, PXN, PXYLP1, PYGB, QPCTL, QTMAN, R3HDM1, RAB11A, RAB2A, RAB2B, RAB31, RAB39B, RAB3A, RAB3IP, RAB43, RAB4B, RAB5A, RAB5B, RAB6A, RABGGTB, RAC2, RAD1, RAI14, RALGPS2, RANBP9, RAPGEF5, RARB, RARS2, RASA4, RASA4B, RASGRP3, RASSF8, RBCK1, RBPJ, RCN1, RCN3, RDH11, RECQL, RETREG3, RFFL, RFLNB, RFTN1, RFX8, RGPD5, RGPD6, RGS4, RHOF, RHOT1, RINT1, RIPK2, RNASE4, RND1, RND3, RNF181, RNF207, RNF215, RNF43, RNGTT, RPL39L, RPLP0, RPN1, RPS11, RPS27, RPS6KA3, RSL24D1, RTF2, RTN2, RTN3, RTN4, RTRAF, RUFY3, RUMY4, RUNX2, S1PR2, SARS1, SAT1, SBF2, SBSN, SCRN1, SEC13, SEC14L2, SEC22B, SEC23A, SEC24D, SEC31A, SEM1, SEMA4B, SEMA7A, SEPTIN10, SEPTIN6, SERGEF, SERPINA9, SERPINB7, SERPINE2, SESTD1, SFN, SH2B3, SH2D2A, SH3KBP1, SH3RF1, SIGIRR, SIGLEC15, SIGLEC9, SIPA1L1, SIRPB1, SKAP2, SLC14A1, SLC20A1, SLC25A26, SLC25A37, SLC26A6, SLC36A1, SLC36A4, SLC39A10, SLC39A9, SLC41A1, SLC44A1, SLC66A3, SLC9A7, SLF2, SLFN5, SLITRK6, SMAP1, SMIM14, SMIM3, SMYD2, SNAI2, SNAPC3, SNRPG, SNRPN, SNX30, SOX4, SPANXB1, SPICE1, SPOCD1, SPOCK1, SPP1, SPRY4, SPTSSA, SQLE, SRA1, SREBF2, SRGAP2B, SRGAP2C, SRGN, SRP54, SRP72, SRPK1, SRPRA, SRPX, SRPX2, SRSF4, SS18L1, SSBP3, ST3GAL4, STAM2, STARD3, STARD4, STEAP2, STIM1, STIMATE, STK17A, STK24, STK38L, STK39, STMN3, STN1, STX10, STX12, STX16, STX1A, STXBP1, SUCLG2, SUDS3, SUN3, SUPT20H, SUPT3H, SUPT7L, SYCE3, SYN1, SYTL3, TAGLN3, TANK, TAOK3, TAPT1, TBC1D1, TBC1D10A, TBC1D2, TBC1D20, TBC1D7, TBC1D8B, TCAF1, TECPR1, TEF, TES, TFAP2A, TFPI, TFPI2, TGIF1, TIMP1, TINF2, TIPRL, TM4SF19, TMC6, TMED7-TICAM2, TMED9, TMEM131L, TMEM156, TMEM167A, TMEM167B, TMEM214, TMEM219, TMEM39A, TMEM41B, TMEM44, TMEM8B, TMEM9, TMLHE, TMTC2, TMX3, TNFAIP6, TNFRSF10B, TNFRSF10D, TNFRSF6B, TNFRSF9, TNFSF8, TNIP1, TNNT1, TOM1L1, TOMM20, TOX2, TP53INP2, TPM4, TPMT, TPT1, TRAPPC11, TRAPPC6B, TRIB3, TRIM45, TRIML2, TRMT2B, TRNT1, TSG101, TSPAN13, TSPAN14, TTC3, TTC39C, TTC9C, TTL, TTLL7, TUBE1, TWF2, TWIST1, TXNDC12, UAP1, UBE2D1, UBE2F, UBE2T, UBXN4, UCHL3, UFL1, UFM1, UHRF2, UMAD1, UPP1, UQCRC1, UQCRC2, USF1, USP11, USP21, USP25, USP48, UXS1, VCL, VEGFA, VEPH1, VKORC1, VLDLR, VMA22, VMP1, VPS26B, VPS37A, VRK2, WARS1, WBP1, WDFY1, WDR41, WIPI1, WNT5B, WSB2, WWTR1, XPOT, XRRA1, YIF1A, YIPF5, YME1L1, ZBTB14, ZC3H6, ZCCHC17, ZDHHC13, ZDHHC24, ZFAND3, ZHX1-C8orf76, ZNF185, ZNF550, ZNF672, ZNF699, ZNF766, ZNF92, ZNHIT6, ZPR1, ZRANB1, ZUP1, ZYX

Column: NIHMS1912771-supplement-4.xlsx-D-HEP3_UP_AA_UP-D-HEP3_UP_AA_UP
Caption: overlapped with upregulated and downregulated genes, respectively, in spontaneously dormant D-HEp3 cells (Figure S3B; **Table S3**)
Genes (195): ACACA, ACSF2, ADAM15, ADM, AHCYL1, AKR1B1, ALDOA, ANXA1, AP1S2, AP2M1, APEX2, APMAP, APOBEC3B, ARL14EPL, ARMC9, ARPC1A, ATF5, ATP13A2, ATP1B1, ATP5MJ, BMP1, BRIX1, C12orf57, C4orf46, CACNA2D4, CALR, CCNG1, CCNH, CDH4, CHN1, CHP1, CHPF, CLIC4, CLINT1, CNN2, COA1, COPB2, COPS6, COX6B1, COX7C, COX8A, CTNND1, CTSC, CUL4B, CYP26B1, CYRIB, DAP, DDIT4, DERA, DHCR7, DHRS3, DLG1, DNAJC21, DNM1L, DPM2, DYRK4, ECI2, EIF2AK1, EIF3H, ERG28, ERMP1, EZH2, FADS1, FBXO22, FDX1, FLYWCH2, GALNT10, GBE1, GFI1, GLG1, GLRX, GOLM1, GOSR2, GPAT3, GPT2, HIBADH, HMGA1, HOXB9, HOXC10, HPCAL1, HPS3, HSP90AA1, HSPA5, ID1, IDH3B, IER5L, IFFO2, IFRD1, IGFBP6, INTS8, JTB, KDELR2, KPNB1, KRT15, KRT8, KRTAP2-3, LAMB3, LAS1L, LIF, LIMK1, LRATD2, MAP3K9, MBNL2, MCF2L2, MCFD2, MEAK7, MET, MLEC, MRPL32, MRPS15, MSX1, NDUFS4, NECTIN1, NMT2, NOL4L, NPTXR, NRIP1, NSFL1C, NT5E, NXT1, OSBPL7, OSBPL9, PAQR4, PCYOX1L, PFKFB4, PFN2, PGM1, PINX1, PISD, PLS1, PMEPA1, PNPLA3, PODXL, POLR2C, PPA2, PPP1CC, PPP1R26, PPP2R1B, PRKAG2, PSAT1, PSMA5, PSME2, QTGAL, RBBP4, RIDA, RNF20, RNPEP, RP1L1, RPL22L1, RPL4, RPS29, RSAD1, S100A10, S100A6, S1PR1, SAMD9, SCD, SEC61G, SERPINB1, SEZ6L2, SLC11A2, SLC25A1, SLC25A3, SLC25A40, SLC25A5, SLC31A1, SLC35E1, SLC38A12, SLC39A8, SLCO1B3, SMCO4, SMIM10L1, STARD3NL, STRA6, STRAP, TAF7, TGOLN2, TIMP2, TMED3, TMED4, TMEM135, TMEM165, TMEM230, TMEM71, TNFRSF1A, TPGS2, TXNDC5, UBE2I, UNC119, VWA8, WDR1, WDR13, YIPF2, ZCCHC24, ZMAT2

Column: NIHMS1912771-supplement-4.xlsx-D-HEP3_DN_AA_DN-AA_DN
Caption: overlapped with upregulated and downregulated genes, respectively, in spontaneously dormant D-HEp3 cells (Figure S3B; **Table S3**)
Genes (624): AASDHPPT, ABCA13, ABCC2, ABCF1, ABHD17C, ABLIM3, ACADSB, ACAT1, ACOX2, ACP2, ACTRT3, ADAP2, ADAT3, ADI1, ADPRS, AEBP2, AHR, AJUBA, ALDH4A1, AMD1, AMDHD2, AMIGO2, AMMECR1, AMOTL2, ANAPC13, ANKEF1, ANKFY1, ANKRD10, ANKRD34A, ANKRD54, ANLN, AP1M2, APC, ARC, ARFRP1, ARHGAP17, ARHGAP27, ARHGAP39, ARHGDIA, ARHGEF11, ARHGEF35, ARHGEF39, ARID5B, ARMC5, ARMC6, ARMCX6, ARNT2, ARPIN, ARRDC4, ASF1B, ATAD3B, ATF6B, ATP5MF-PTCD1, ATP6V0A1, ATP6V1C1, ATRIP, B3GALT6, BAG1, BAG3, BAX, BBS1, BCDIN3D, BCOR, BDP1, BLOC1S3, BLTP3A, BOP1, BRCA1, BRD2, C10orf90, C12orf43, C1R, C1orf105, C3orf52, C6orf58, C8orf58, CALB2, CANX, CARS2, CAV1, CBX6, CC2D2A, CCAR1, CCDC138, CCDC142, CCDC18, CCDC71, CCDC86, CCDC97, CCN3, CCND1, CD163L1, CDC42EP2, CDC42EP3, CDK15, CDT1, CENPB, CENPM, CENPS, CEP164, CEP19, CFAP44, CFL2, CHAMP1, CHD8, CHML, CHMP6, CHST3, CHTF8, CLBA1, CLCN7, CLN6, CLPTM1L, COA7, COG8, COL8A1, COQ8A, COQ9, CORO1C, CPEB2, CPLX1, CPSF7, CREBBP, CRIM1, CRYBG1, CSPP1, CTDSP1, CTNS, CTSD, CUEDC1, CWC25, CXCL5, CYB5D2, CYB5R1, CYP4V2, CYREN, DAG1, DAGLB, DCAF4, DCLK2, DDI2, DDRGK1, DDX20, DDX28, DDX31, DDX39A, DDX3X, DDX5, DET1, DGCR8, DHFR, DHRS13, DHRS4, DHX33, DHX34, DHX9, DIDO1, DLAT, DMXL1, DNAAF5, DNAJC11, DNAJC16, DNAJC17, DNAJC30, DNTTIP2, DOP1A, DPF3, DPH1, DUSP14, DUSP28, DYNC2H1, E2F2, EBNA1BP2, EEPD1, EFNA5, EGFR, EGLN1, EI24, EIF4EBP2, EIF4G1, ELAC2, ENKUR, ENOSF1, ENTR1, ERF, ESF1, ETS2, EVA1A, EWSR1, EXOSC5, EXOSC6, F3, FAM111B, FAM13B, FAM241A, FAM53A, FAM53C, FAM86B1, FDX2, FEM1A, FER, FHIP1A, FICD, FLRT2, FOXD1, FOXRED2, FRYL, FSAF1, FUS, FXN, FZD2, FZD7, GAR1, GATA6, GCDH, GCFC2, GEMIN4, GEN1, GFUS, GINS2, GINS3, GOLGA1, GPATCH3, GPATCH4, GPR176, GPR39, GRWD1, GTF2A1, GTF3C4, GYS1, H1-2, H2AC6, H2BC8, H4C14, H4C8, H4C9, HDDC3, HELZ, HEXB, HGH1, HGSNAT, HIRIP3, HMGA2, HMMR, HMOX2, HNRNPM, HNRNPR, HNRNPU, HPS6, HRC, HSPA1A, IER5, IFI27, IFIT2, IFIT3, IFRD2, IFT22, IFT46, IFT56, IGFLR1, IL6, IL6ST, IMP3, INO80, IP6K1, IPO4, IQCE, IRS1, IRS2, ISM1, ITGBL1, ITPRIPL2, JAGN1, KANSL1, KCNQ5, KCTD3, KDM2A, KHK, KIAA0586, KIAA0753, KIAA1671, KIF13A, KIF17, KIF24, KIFC3, KIRREL1, KMT2D, KRI1, KRT80, L3MBTL2, LAMP1, LARP1, LATS2, LMNA, LRRC45, LRRC73, LSS, LUC7L2, LY6K, MAEA, MAMLD1, MAT2A, MAVS, MCAT, MCM2, MCOLN1, MDM2, MDN1, MED11, MED13, MED22, MEPCE, MGME1, MICAL3, MID1, MLLT1, MMP15, MOK, MRM2, MRPL1, MRTO4, MSANTD3-TMEFF1, MT1E, MTCL1, MTDH, MTRFR, MTSS2, MUL1, MYBL2, MYL4, MYO18A, MYOF, MYOM2, NAF1, NBPF1, NBPF12, NBPF26, NEK4, NF2, NIP7, NIPAL3, NME6, NOG, NOP14, NOP2, NOP56, NOP58, NOP9, NOS3, NQO1, NR2F1, NR2F2, NSD1, NTSR1, NUCLEOLIN, NUDT19, NUP153, NXF1, ORAI2, OSMR, PABPC4, PAFAH2, PARS2, PC, PCDHGA12, PCLO, PCNT, PDPR, PDRG1, PES1, PFAS, PGF, PHF23, PIEZO1, PIGW, PITPNA, PKMYT1, PLA2G15, PLAGL2, PLXNA3, PMFBP1, POFUT1, POLA1, POLR1A, POLR2A, POLR2L, POLR3H, POP1, POR, PPAN, PPIF, PPM1D, PPP1R10, PPP4R1, PPRC1, PRCC, PRDM4, PRDM8, PRMT2IP, PRMT3, PRMT6, PSEN2, PSKH1, PSMB10, PSPC1, PUM1, PYCR3, QDPR, RAB35, RAB36, RAB7B, RAPGEF6, RASGRF1, RBAK, RBL1, RBM12, RBM12B, RBM25, RC3H1, RCC1, RELCH, RENBP, REXO4, RHBDD3, RHOB, RHPN2, RIMBP3, RIN2, RIOX2, RIPK1, RLF, RMND5B, RNF115, RPA2, RPRD2, RPS6KA4, RPTOR, RPUSD1, RREB1, RRP12, RRS1, SAFB, SAMD4A, SAMHD1, SCAF8, SCARB2, SCLY, SCYL3, SERINC2, SERTAD1, SETD1A, SETD1B, SETMAR, SF3B4, SFPQ, SFXN2, SGSH, SH2D5, SLC19A1, SLC23A2, SLC25A10, SLC25A13, SLC25A38, SLC2A1, SLC30A1, SLC37A4, SLC38A1, SLC38A2, SLC38A7, SLC38A9, SLC3A2, SLC4A2, SLC7A11, SLTM, SMAD1, SMAD3, SMC1A, SMDT1, SMG8, SNAPC1, SNRNP25, SNX4, SON, SPECC1L, SPHK2, SPNS1, SRSF1, SRSF2, SRSF3, SRSF6, SSPN, STARD13, STARD9, STX3, SUGP1, SUPT6H, SURF6, SYNCRIP, SYNE1, TACO1, TAF4, TAF4B, TBC1D4, TBCD, TCF4, TCTN2, TENT5B, TERT, TET3, TFAP4, TFDP1, TGS1, THAP12, THRAP3, TICAM1, TIGD5, TIGD6, TIMM13, TIPARP, TJP2, TLR3, TMEM18, TMEM185B, TMEM201, TMEM250, TMEM41A, TMEM80, TOB1, TONSL, TRA2B, TRIM21, TRIM25, TRIM54, TRIM56, TRIM63, TRIP11, TSC22D2, TSEN2, TSPAN10, TUBB4B, TWNK, UAP1L1, UBAP2, UBASH3B, UBE2J2, UBTF, UBXN11, UBXN8, UHRF1, URB1, URGCP, USP31, USP40, USP42, UTP14A, UTP15, UTP20, VEGFC, VKORC1L1, VPS18, WASHC2C, WDR3, WDR33, WDR43, WDR62, WDR73, WDR81, WDR90, WNT10B, WTAP, WWP2, YTHDC1, YTHDF2, YWHAG, ZBTB2, ZBTB38, ZBTB45, ZC3H12C, ZC3H4, ZC3H7A, ZC3H7B, ZCCHC14, ZCCHC8, ZFHX3, ZFP36L2, ZFP41, ZFX, ZFY, ZFYVE26, ZIC2, ZMPSTE24, ZNF142, ZNF17, ZNF200, ZNF202, ZNF212, ZNF296, ZNF316, ZNF319, ZNF324, ZNF395, ZNF407, ZNF436, ZNF446, ZNF473, ZNF507, ZNF526, ZNF543, ZNF546, ZNF557, ZNF574, ZNF622, ZNF623, ZNF629, ZNF638, ZNF696, ZNF707, ZNF747, ZNF75A, ZNF764, ZNF778, ZNHIT2, ZNRF3, ZSCAN5A

Column: NIHMS1912771-supplement-4.xlsx-D-HEP3_DN_AA_DN-D-HEP3_DN_AA_DN
Caption: overlapped with upregulated and downregulated genes, respectively, in spontaneously dormant D-HEp3 cells (Figure S3B; **Table S3**)
Genes (262): ABHD5, ABI3BP, ABL2, ADAM12, ADAM19, ADAMTS1, ADCY9, AHCTF1, AHNAK, AHNAK2, AKR1E2, AMIGO1, AMMECR1L, ANK3, ANKRD12, ANKRD28, ANKRD36, ANKRD36C, ANKRD50, ANTXR2, AP3D1, AREG, ARHGAP1, ARHGAP12, ARHGAP18, ARHGEF10, ARHGEF28, ATP2B1, B4GALT5, BCL7A, BDKRB1, BEST3, BMPER, BROX, BTBD6, CAD, CD109, CD47, CEBPA, CEP250, CFAP251, CHIC2, CITED2, CLDN14, CMTR2, COL4A6, COL5A2, CPNE7, CREBRF, CSGALNACT2, CSRNP1, CYP1B1, DCAF6, DEGS1, DENND5B, DHX30, DNAJC5, DOCK4, DOCK9, DOLK, DSEL, DST, DUSP10, DYRK1A, DYRK3, E2F7, EFNB1, EFR3A, EGLN2, EML6, ENTPD7, EP300, ERC1, ERRFI1, EVC, FAM171B, FAM50B, FJX1, FLCN, FMN1, FMNL2, FNIP1, FNIP2, FOS, FOXO3, FOXP1, FOXQ1, FRMD6, FTL, FZD8, GAS2L3, GCLC, GJC1, GK, GNPDA1, HAPSTR1, HAS2, HEATR1, HECW2, HIC1, HIPK2, HIPK3, HIVEP1, HK2, HLX, HRAS, HRH1, HS1BP3, IGFBP3, IL24, IL6R, IRGQ, ITGA10, ITGA6, JMY, JUN, KAT6A, KDM6B, KDSR, KIAA1549L, KIDINS220, KIF13B, KLF5, KLF6, KLHL21, LATS1, LENG9, LGR4, LMLN, LOX, LPAR3, LPIN1, LRIG1, LRRC58, LRRC8E, LSM14B, LTV1, LURAP1L, MACF1, MAD2L1BP, MAP1A, MAP7D3, MARCHF4, MBP, MGA, MICAL2, MOB3A, MOCS3, MTCH2, MTHFR, MYC, MYEOV, MYO10, MYO16, NAA30, NABP1, NAT10, NAV3, NBPF8, NCAPH2, NCOA3, NEDD4, NHLRC2, NRP1, ODC1, OGFR, OLFML3, OTUD1, OTUD7B, OXSR1, PALM2AKAP2, PBRM1, PCGF6, PDE4DIP, PEA15, PHRF1, PKIG, PLEC, PMAIP1, PMVK, PPP1R15A, PPP1R3B, PRKAR2A, PRRX1, PSD4, PURA, PWWP3A, QSER1, RALA, RANBP2, RAP1GAP2, RAP2B, RAPGEF1, RASAL2, RESF1, RGMB, RGS19, RNF149, RNF213, RPL7L1, RRAGC, RUVBL1, S100A2, SACK1G, SACS, SAMD3, SASH1, SERPINB10, SERPINB2, SERTAD2, SETD2, SFR1, SGK1, SH3PXD2B, SHC3, SLC22A1, SLC25A22, SLC26A11, SLC29A1, SLC43A3, SLC9B2, SLIT2, SMAP2, SOAT1, SOWAHC, SOX1, SPEN, SPRY2, SRGAP1, STC2, STEAP3, STPG1, SWAP70, SYNJ2, TENM3, TEX10, TGFBR2, TMEM200A, TNC, TNFAIP3, TNFSF9, TP53BP2, TPD52L2, TRAK2, TSC22D1, TTLL12, TXLNB, USP53, USP54, VAPB, VGF, VPS37B, WDR35, WDR6, WDR82, WWC1, ZKSCAN2, ZNF281, ZNF512B, ZNF532, ZNFX1, ZZZ3

Column: NIHMS1912771-supplement-4.xlsx-D-HEp3_UP_NR2F1_ind_UP-NR2F1_Ind_UP
Caption: overlapped with upregulated and downregulated genes, respectively, in spontaneously dormant D-HEp3 cells (Figure S3B; **Table S3**)
Genes (969): ABCA1, ABHD10, ABHD14B, ABI2, ABRAXAS1, ACAA2, ACAD11, ACADVL, ACAT2, ACBD3, ACER3, ACOT7, ACP1, ACSL1, ACSL3, ACSL4, ACSS2, ACTN1, ACTR2, ACYP1, ADAMTS16, ADAMTS6, ADARB1, ADGRB2, ADORA2B, ADTRP, AGAP2, AGPAT4, AIM2, AKAP12, AKR1C1, AKR1C3, ALDH1A3, ALDOC, ALOXE3, ALPK1, ANGPT1, ANGPTL4, ANKH, ANKRD27, ANKS6, ANXA10, ANXA2R, ANXA7, AOC2, AOC3, AP2A1, AP3M2, AP3S1, APBB2, APLP2, APPL1, ARB2A, ARCN1, AREL1, ARF4, ARFGAP1, ARFIP2, ARG2, ARHGAP24, ARHGAP26, ARHGAP30, ARHGDIB, ARHGEF3, ARID5A, ARL4A, ARL4C, ARL5B, ARPC1B, ARPC2, ARPC3, ARPC5, ARRB2, ARTN, ASB1, ASGR1, ASIC1, ASNS, ATF4, ATF6, ATG12, ATG13, ATG16L1, ATG16L2, ATL2, ATOSB, ATP1A3, ATP6AP2, ATP6V0D2, ATP8B1, ATP9A, ATXN2L, AZI2, AZIN2, B4GALT4, BBLN, BBS2, BBS9, BCAP29, BCAS4, BCL10, BCL2L13, BCL3, BDH2, BET1L, BHLHE40, BICDL1, BIK, BMP6, BORCS5, BRK1, BRSK1, BRWD3, BTBD1, BTG1, BTN3A1, BUD23, C11orf68, C18orf54, C1QTNF1, C1orf174, C1orf198, C1orf21, CA11, CA5B, CAB39, CABP1, CALD1, CALM1, CAPN5, CARD8, CARS1, CASP3, CAT, CBR4, CCDC14, CCDC186, CCDC30, CCDC69, CCDC71L, CCL20, CCL5, CCM2, CCNE1, CCNI, CCZ1, CD37, CD46, CDA, CDC50A, CDK1, CDK5RAP1, CDKN2B, CDKN2D, CDR2L, CEBPG, CEP44, CEP57, CEP85, CFAP58, CHCHD2, CHCHD6, CHEK2, CHMP1B, CHMP5, CHMP7, CHST11, CHST7, CIAO1, CIB1, CKAP4, CKS2, CLDND1, CLIP4, CLMB, CLMN, CMC4, CNGA1, CNN3, CNOT8, COA8, COG5, COG6, COL6A3, COMMD10, COPA, COPG1, COQ2, CORO1A, COX11, COX7A2, COX7A2L, CPED1, CPT1A, CPT1C, CRACD, CRBN, CRY2, CSF3, CSNK2A1, CSRP1, CSRP2, CSTA, CTH, CTHRC1, CTNNA1, CTSB, CYFIP1, CYP51A1, DAB2, DCP2, DCTN4, DDIT3, DENND4C, DERL1, DESI1, DGKD, DIP2C, DLC1, DLG3, DLG4, DLGAP4, DMKN, DNAJB11, DNAJB5, DNAJC1, DNAJC24, DNAJC6, DOCK11, DOCK5, DPP3, DRC9, DTNB, DUSP1, DUSP6, DYNC1I2, DZIP3, EAF2, ECE1, ECH1, ECHDC1, ECM1, EDA, EDRF1, EEF1B2, EFL1, EFNA4, EFNB2, EGR3, EHBP1L1, EHF, EIF1, EIF1B, EIF2S2, EIF4A1, EIF4EBP1, ELP5, EMC2, EML5, ENTPD4, EPRS1, ERGIC1, ERLEC1, ERO1B, ESM1, ESRP1, ETFDH, ETV5, ETV6, EXOC4, EXOSC4, EXTL2, EXTL3, FAM114A1, FAM131A, FAM149B1, FAM167A, FAM177A1, FAM20B, FAM234B, FAM89B, FAP, FBXO11, FBXO30, FBXO32, FCHSD2, FCRLA, FCRLB, FDFT1, FDPS, FGF2, FHL2, FIG4, FILIP1, FKBP10, FLNB, FLOT1, FOSL1, FOXC2, FRRS1, FUNDC2, FUT8, FXYD5, FYN, FZD4, GAB2, GALNT11, GALNT12, GCH1, GCNT1, GDF15, GDI1, GDPD5, GFPT1, GHITM, GJA1, GJB2, GLCE, GM2A, GMIP, GNAO1, GNAS, GNG11, GOLGA5, GOLGA7B, GOLT1B, GORASP2, GOT1, GPAM, GPN1, GPR107, GPR153, GPR161, GPR3, GPSM3, GPX1, GRAMD1C, GSKIP, GSN, GSTO1, GTF2E2, GTF3A, GTF3C3, GTPBP8, GUCY1A2, GXYLT2, GZF1, HABP4, HACE1, HADHA, HADHB, HAUS6, HBS1L, HCAR2, HCLS1, HCN2, HEBP1, HES1, HINT3, HJURP, HLTF, HMBOX1, HMGCR, HMGN4, HOXA1, HOXA3, HOXA4, HOXA5, HPSE, HSD11B1, HSD17B7, HSDL2, HUS1, IDH1, IDI1, IDS, IER2, IER3IP1, IFNGR2, IFT20, IFT80, IGF2BP2, IGFN1, IGSF8, IGSF9B, IL13RA1, IL20RB, IL23A, IL27RA, IL31RA, IL33, IL33R, IL7, ILF2, ILRUN, IMMT, IMPA1, INHBA, INHBE, INO80C, INSIG2, INSYN2B, INTS10, INTS4, IRF2BPL, ISCU, ISG20, ITGA1, ITGA5, ITGB1, ITM2C, ITPKA, ITPR1, ITPRIP, IVNS1ABP, JAK1, JAK2, JARID2, JAZF1, KCNMB4, KDELR3, KDR, KGD4, KHDC4, KIAA0513, KIF21B, KIF3C, KLC4, KLF10, KLF7, KLHDC10, KLHL2, KLHL24, KLHL5, KLHL7, KRT10, KRT34, KRT79, KYAT1, LAMA4, LAMB1, LANCL1, LARP6, LARS1, LAT, LCA5, LCMT1, LCN1, LCP1, LDAF1, LEPROTL1, LMAN1, LMO4, LONRF1, LOXL2, LPAR2, LPXN, LRP8, LSM11, LSM12, LTA4H, LTBP1, LTBP3, LTBP4, LYPLA1, LYSET, MAGED1, MAGED2, MANF, MAOA, MAP3K13, MAP3K4, MAP3K5, MAP3K7, MAP4K2, MAP4K4, MAPT, MARCHF5, MARCKS, MARF1, MARS1, MB21D2, MBD5, MCRIP1, MCU, MDFIC, ME2, MED8, MEI1, MEIS3, METAP1, METTL4, METTL9, MEX3B, MFAP2, MFF, MFGE8, MGAT5, MID1IP1, MINPP1, MKRN1, MKRN2, MLLT3, MLX, MMD, MMP1, MMP13, MMP9, MMUT, MNAT1, MON1B, MOSPD2, MPC2, MRC2, MRPL17, MRPS6, MSMO1, MSN, MT-CO1, MT-ND6, MT2A, MTHFD1L, MTHFD2, MTMR11, MTO1, MTPN, MTRF1L, MTSS1, MTX2, MUC20, MVD, MYL12A, MYL12B, NACC1, NAMPT, NARF, NARS1, NBDY, NBL1, NBPF10, NBPF14, NCBP2, NCKAP1L, NDE1, NDEL1, NDUFA12, NDUFB4, NEU3, NFKBIA, NFYC, NIPSNAP1, NLRC4, NLRP3, NOC3L, NOS1AP, NOTCH2, NOTCH2NLA, NOTCH2NLB, NPC1, NQO2, NR4A2, NRIP3, NRP2, NTAQ1, NTMT1, NTNG2, NTPCR, NUDCD1, NUF2, NUS1, OAF, OCIAD2, ODF2, OLAH, OPN3, OPTN, ORC3, ORMDL1, OSBP, OSBPL2, OSBPL6, OSBPL8, OSCAR, OSGIN2, OSTF1, OTUD3, OXR1, PAK1, PAK3, PAPPA2, PAPSS1, PAQR3, PAQR8, PARP2, PCK2, PCNX2, PCOLCE2, PDE3A, PDE5A, PDIA6, PDK3, PDLIM4, PDZD11, PEDS1, PELO, PGAP1, PGD, PGM2, PGM3, PGPEP1, PHACTR1, PHC1, PHC2, PHF1, PHF21A, PHF8, PIGU, PINK1, PIP4P2, PITPNC1, PJA1, PLA2G4A, PLAT, PLAU, PLAUR, PLCD1, PLEKHH2, PLGRKT, PLK3, PLPP5, PLXNA2, PMM1, POC1B, POFUT2, POGLUT2, POLB, POLD4, POLR2G, POLR2K, POLR3D, POPDC2, PPARD, PPID, PPIL3, PPM1G, PPP1R11, PPP1R21, PPP2R2D, PPP2R5D, PPP4R4, PRAF2, PRDX5, PREP, PREX1, PRIM2, PRKAB2, PRKCI, PRKRA, PRNP, PROS1, PRRC1, PRSS22, PRSS23, PRSS53, PSAP, PSD3, PSMA1, PSMA6, PSMD2, PTGES, PTGFR, PTGIR, PTHLH, PTK2, PTK7, PTPN7, PTPRS, PTPRU, PXK, PXN, PXYLP1, PYGB, QPCTL, QTMAN, R3HDM1, RAB11A, RAB2A, RAB2B, RAB31, RAB39B, RAB3A, RAB3IP, RAB43, RAB4B, RAB5A, RAB5B, RAB6A, RAC2, RAD1, RAI14, RALGPS2, RANBP9, RAPGEF5, RARB, RARS2, RASA4, RASA4B, RASGRP3, RBCK1, RCN1, RCN3, RDH11, RECQL, RETREG3, RFFL, RFLNB, RFTN1, RFX8, RGPD5, RGS4, RHOF, RHOT1, RINT1, RIPK2, RNASE4, RND1, RNF181, RNF207, RNF215, RNF43, RNGTT, RPL39L, RPLP0, RPN1, RPS11, RPS27, RPS6KA3, RSL24D1, RTF2, RTN2, RTN3, RTRAF, RUFY3, RUMY4, RUNX2, S1PR2, SARS1, SAT1, SBF2, SBSN, SEC13, SEC22B, SEC23A, SEC24D, SEC31A, SEM1, SEMA4B, SEMA7A, SEPTIN6, SERGEF, SERPINA9, SERPINE2, SESTD1, SFN, SH2B3, SH2D2A, SH3KBP1, SH3RF1, SIGIRR, SIGLEC15, SIGLEC9, SIPA1L1, SIRPB1, SKAP2, SLC14A1, SLC20A1, SLC25A26, SLC25A37, SLC26A6, SLC36A4, SLC39A10, SLC39A9, SLC41A1, SLC44A1, SLC66A3, SLC9A7, SLF2, SLFN5, SLITRK6, SMIM14, SMIM3, SMYD2, SNAI2, SNAPC3, SNRPG, SNRPN, SNX30, SOX4, SPANXB1, SPICE1, SPOCD1, SPOCK1, SPP1, SPRY4, SPTSSA, SQLE, SRA1, SREBF2, SRGAP2B, SRGAP2C, SRGN, SRP54, SRP72, SRPK1, SRPX, SRPX2, SRSF4, SS18L1, SSBP3, ST3GAL4, STAM2, STARD3, STARD4, STEAP2, STIM1, STIMATE, STK17A, STK24, STK38L, STK39, STMN3, STN1, STX10, STX16, STX1A, STXBP1, SUCLG2, SUDS3, SUN3, SUPT20H, SUPT3H, SUPT7L, SYCE3, SYN1, SYTL3, TAGLN3, TANK, TAOK3, TBC1D1, TBC1D10A, TBC1D2, TBC1D20, TBC1D7, TBC1D8B, TCAF1, TECPR1, TEF, TES, TFAP2A, TFPI, TFPI2, TGIF1, TIMP1, TINF2, TIPRL, TMC6, TMED7-TICAM2, TMED9, TMEM131L, TMEM156, TMEM167A, TMEM167B, TMEM214, TMEM219, TMEM39A, TMEM41B, TMEM44, TMEM8B, TMEM9, TMLHE, TMTC2, TMX3, TNFAIP6, TNFRSF10B, TNFRSF10D, TNFRSF6B, TNFRSF9, TNFSF8, TNIP1, TNNT1, TOM1L1, TOX2, TP53INP2, TPM4, TPMT, TPT1, TRAPPC11, TRAPPC6B, TRIB3, TRIM45, TRIML2, TRMT2B, TRNT1, TSG101, TSPAN13, TSPAN14, TTC3, TTC39C, TTC9C, TTLL7, TUBE1, TWF2, TWIST1, TXNDC12, UBE2D1, UBE2F, UBE2T, UBXN4, UCHL3, UFL1, UFM1, UHRF2, UMAD1, UQCRC1, UQCRC2, USF1, USP11, USP21, USP25, USP48, UXS1, VCL, VEGFA, VEPH1, VKORC1, VLDLR, VMA22, VMP1, VPS26B, VPS37A, VRK2, WARS1, WBP1, WDFY1, WDR41, WIPI1, WSB2, WWTR1, XPOT, XRRA1, YIF1A, YIPF5, YME1L1, ZBTB14, ZC3H6, ZCCHC17, ZDHHC13, ZDHHC24, ZHX1-C8orf76, ZNF185, ZNF550, ZNF672, ZNF699, ZNF766, ZNF92, ZPR1, ZRANB1, ZUP1, ZYX

Column: NIHMS1912771-supplement-4.xlsx-D-HEp3_UP_NR2F1_ind_UP-D-HEp3_UP_NR2F1_Ind_UP
Caption: overlapped with upregulated and downregulated genes, respectively, in spontaneously dormant D-HEp3 cells (Figure S3B; **Table S3**)
Genes (179): ACACA, ACSF2, ADAM15, AHCYL1, AKR1B1, ALDOA, AP1S2, AP2M1, APEX2, APMAP, APOBEC3B, ARL14EPL, ARMC9, ARPC1A, ATF5, ATP13A2, ATP1B1, ATP5MJ, BMP1, BRIX1, C12orf57, C4orf46, CACNA2D4, CALR, CCNG1, CCNH, CDH4, CHN1, CHP1, CHPF, CLIC4, CLINT1, CNN2, COA1, COPB2, COPS6, COX6B1, COX7C, COX8A, CTNND1, CTSC, CUL4B, CYP26B1, DAP, DERA, DHCR7, DHRS3, DNAJC21, DNM1L, DPM2, DYRK4, ECI2, EIF2AK1, EIF3H, ERG28, ERMP1, EZH2, FADS1, FBXO22, FDX1, FLYWCH2, GALNT10, GFI1, GLG1, GLRX, GOLM1, GOSR2, GPAT3, GPT2, HIBADH, HMGA1, HOXC10, HPCAL1, HPS3, HSPA5, ID1, IDH3B, IER5L, IFFO2, IFRD1, IGFBP6, INTS8, JTB, KDELR2, KPNB1, KRT15, KRT8, KRTAP2-3, LAS1L, LIF, LIMK1, LRATD2, MAP3K9, MBNL2, MCF2L2, MEAK7, MLEC, MRPL32, MRPS15, MSX1, NDUFS4, NECTIN1, NMT2, NOL4L, NPTXR, NRIP1, NSFL1C, NXT1, OSBPL7, OSBPL9, PAQR4, PCYOX1L, PFKFB4, PFN2, PINX1, PISD, PLS1, PMEPA1, PNPLA3, PODXL, POLR2C, PPA2, PPP1CC, PPP1R26, PRKAG2, PSAT1, PSMA5, PSME2, QTGAL, RBBP4, RIDA, RNF20, RNPEP, RP1L1, RPL22L1, RPL4, RPS29, RSAD1, S100A10, S1PR1, SAMD9, SCD, SEC61G, SERPINB1, SEZ6L2, SLC11A2, SLC25A1, SLC25A3, SLC25A40, SLC25A5, SLC31A1, SLC35E1, SLC38A12, SLC39A8, SLCO1B3, SMCO4, SMIM10L1, STARD3NL, STRA6, STRAP, TAF7, TGOLN2, TIMP2, TMED3, TMED4, TMEM135, TMEM165, TMEM230, TMEM71, TNFRSF1A, TPGS2, TXNDC5, UBE2I, UNC119, VWA8, WDR13, YIPF2, ZCCHC24, ZMAT2
